Paper: PMC3777698
Gene lists read by software from the paper's tables and supplementary files (Rummagene). Names were converted to human gene symbols, whatever the organism studied; row order is not kept.

Column: v1.xml-Table_1-Human_gene
Genes (5): ALOX12 ALOX12B ALOX15 ALOX15B ALOXE3
